Paper: PMC10599805 (part 6 of 18)
Gene lists read by software from the paper's tables and supplementary files (Rummagene). Names were converted to human gene symbols, whatever the organism studied; row order is not kept.

Column: res-133-791-s002.xlsx-Type_I_Myonuclei_Markers-Unnamed_17
Genes (1351): ATG10, ECPAS, VWA8, UBE2D1, RHEB, LPCAT2, GNAS, SUCLG1, CASTOR2, DENND2C, KCP, MLXIPL, SIRT4, EEF1AKMT1, GYS1, PGM1, FBXO32, NBEA, SFTPD, SIX1, DDX50, DTNA, HDGFL3, MIDN, GPD1L, ZSWIM6, MROH7, BEST3, FAM53B, TMEM70, MAP3K7CL, IL6R, LGI1, DUSP1, UNC13C, ANTXR2, ARHGAP10, ATP6V1E1, ACSF2, ZNF106, ANKRD9, ECHDC3, CPEB4, ANKRD26, PLXNA2, AHI1, NIBAN1, ME2, ZNF608, TRA2B, ICA1L, RHOBTB1, REEP1, MPRIP, USO1, SLC7A2, SLC16A3, ZBTB38, P2RX5, XIRP1, OSBPL1A, PRPF8, FOSL2, LTAP1, MT-ATP6, RHD, NAALADL2, BCAR1, PDE4B, CDK14, TNFRSF10B, TTLL5, ACTN4, COX7A1, MRPS35, EIF5, CAMK2D, GIPC2, RXRG, PCGF5, NDUFC1, PLXNA4, RYR3, SYT2, MMP2, PFKFB2, JUND, PPM1D, STARD13, CYSTM1, ITIH6, TMLHE, NKAIN3, MTSS1, PRKCA, EXT1, BACH2, ANXA2, PTPRG, SLC38A1, RIC3, NDUFV1, RNF115, ITGB6, ABCC5, H3-3B, ZNF341, TECRL, SMOC1, ANKFY1, KCNN3, PITRM1, WWC2, MB, ERBB4, CLSTN2, GLIS3, SCARB2, MFGE8, MT-ND3, ENDOD1, NUAK1, KIAA1217, ASB5, FHL1, NT5C2, AKT3, MAP3K20, WBP4, PTPRK, NR3C1, IL6ST, SYNE1, WDR37, RSBN1L, PRKCE, FBXO40, UTRN, TRIO, NEDD4, MT1X, PPP1R14C, SRP14, WBP1L, CHRND, ARID5B, TNNI1, IL1RAP, GNA13, MTCH1, SORCS1, PGM5, ANKS1B, HADHB, FAXDC2, MPC1, CAT, CHD1, RPL21, CRTC3, TXNDC11, ATF3, HNRNPA2B1, ANKRD23, SLC1A3, ARHGEF10L, SERBP1, HACD1, CYREN, ATP5PO, C4orf54, SLC25A4, WWOX, ARHGEF6, KDM6A, BAG3, TBC1D1, TNIK, TSPAN8, ICMT, TNNC2, SAMD4A, NRDC, LPL, ACADM, SMG1, TMTC1, RBFOX2, MEGF10, RPTOR, ZFX, NINJ2, IGF2R, MYH2, SLC20A1, SIRT5, FRK, PDZRN3, LRRC23, RETREG1, PER3, ATF1, TBC1D22B, MAGED1, ASB2, UBE2K, SUPV3L1, STRN3, LARP4, VTI1A, DAPK2, TFPI, METTL25, HIPK4, PDLIM3, LRTM1, DYSF, KCNK2, ATP1B1, IMPA2, ARHGEF12, SEMA6D, SHLD1, SUMF1, DLG2, TTC39B, RPS6KA2, FNIP1, ELL2, F5, CRIM1, FTL, TYW2, COQ9, TNFRSF12A, MYOM2, TENT5A, GET1, DNAJB4, PHACTR2, SRBD1, SPSB1, DNAJC11, OSBPL11, TP63, PPARGC1A, SORBS1, PCNT, JAK2, HEMK1, CRY1, SLC6A6, SCGB2B2, SMAD9, EEPD1, SSPN, BLTP1, ACBD5, LDLRAD4, UGP2, MT-CO1, MSRB3, NREP, ARRB1, PRDX6, RBMS3, IRF2, UQCRH, CHKA, PLEKHN1, VPS13A, AGBL1, CHST9, CDKAL1, ZBTB20, PUDP, MDM2, GREB1L, IDI1, MSS51, G0S2, RCAN2, DOCK3, AKAP13, USP2, NRIP1, SLIT3, RHOBTB3, TBC1D4, SLC8A3, ZBED1, GAREM1, MYF6, ABCA6, THRB, NRAP, SLCO5A1, ZNF213, TMEM108, USP54, SLC25A18, EIF3K, ANKRD28, GALNT2, IER3, CDH20, LMCD1, MT-CYB, EIF1, IL1RAPL1, RBM23, PIK3R3, PALLD, HS6ST3, NCALD, SESN1, COX10, TRIM7, MYH10, POLA1, CDC14B, HOMER2, CLCN5, CPT1B, ESRRG, PADI2, MYH7, APBB2, GCNT2, ZFAND5, GABRB2, STK33, WDFY2, CALM1, STARD7, TXNIP, IHO1, SCFD2, ADSS1, MCRIP1, PRELID2, OSBPL6, SLC22A5, NEK10, SLC20A2, SLC12A2, XIRP2, XKR6, ABI1, MAOB, ATP6V1F, IFRD1, TOM1, CA3, DNAAF9, OBSCN, TMEM117, PTPRQ, ENOSF1, SLC7A6, SEPTIN9, NYAP2, TMEM132B, GTF3A, TLN2, FRY, FLNC, RAD51B, JDP2, FIGN, MED9, PTP4A1, ARF4, HMOX1, NEK11, ANAPC1, BICD1, MCF2L2, MYL6B, SPIDR, PPP1R2, PRR16, ARHGAP26, CDH13, PITPNM2, ZMYND8, CMSS1, HYCC2, NNT, PPTC7, ABCC1, ECI2, CTDSPL, TRIM63, EHBP1L1, MAML3, PLCL1, BCKDHB, PEBP4, GDNF, RPL13, CUEDC1, DLST, SPTBN1, SLC36A2, SPMIP1, OTOGL, PER2, PKD2L2, KCNN2, MLLT6, TMEM38B, LRRC2, NUBPL, TSPAN7, EGFR, GALNT17, ST3GAL6, MPPED2, MYH7B, SCN9A, PTEN, BCL2, KCNB1, RAD23B, NDUFB8, SLC38A2, TMEM233, ENPP5, MARF1, ACTB, ESRRA, ART1, TBC1D8, TNNT3, ENOX1, FKBP5, ACACB, SMARCA5, CPVL, RAMP1, MBNL2, FBXW4, TTLL11, SNTA1, MT-ND2, ACTN2, MUSTN1, MYLK3, TRAFD1, RNASEK, NMUR2, THSD4, HYAL4, AASS, PANK1, TCAP, GPD1, ZSCAN31, ZNF385D, IL12RB2, SLC11A2, MAP3K14, MT-ND5, MYOZ2, GPD2, GLRX, ACSS1, SLC26A2, CDIN1, ITPR2, SSH2, IRS2, RASSF8, FBXW7, ABCG1, BMERB1, EPB41L4B, IGF1R, ATP13A4, TAS1R1, MAST4, STEAP1B, COL21A1, RUNX1, SLC25A20, NT5DC1, ZNF521, YWHAG, FOS, SMPX, TBX15, KCND3, CEBPD, LPIN1, P2RY14, RYBP, ARHGAP28, ANK2, KIF26B, DICER1, P4HA1, CHRNG, FBXO10, MRAS, PPP1R12B, ABHD2, SETBP1, CYFIP2, LMBR1, MAGI1, RHBDL2, PDK4, AGPAT3, ALG5, TESK2, RERG, ANKRD6, CTBP2, KCTD8, SF3A3, CACNA2D1, ACSL1, MTHFD2L, CEP128, AFG1L, NCOR2, MBNL1, PLCB1, POLR2A, SBDS, TBCK, TNRC6A, CLASP2, IER2, AKAP6, HIVEP3, IBTK, COL28A1, CERS4, NALCN, MT-CO2, SLC16A10, HIBCH, NPSR1, HLCS, HADHA, PFKFB1, CELF2, ART3, ATAD1, INTS6, GNAI3, ANOS1, ADK, DLG5, ADAMTS19, GPAM, JPH1, FAM13C, TPM3, PTPRD, MTNAP1, QKI, PSMD8, SFXN4, ANKRD11, RORC, ZDHHC13, MT-ND4, SEC16B, AOPEP, PALM2AKAP2, HSPBAP1, SLC25A13, CPED1, RFX3, GULP1, MEF2C, TNS1, MACROD2, RRAS2, NF1, GADD45G, CACNA2D3, HDAC4, NR3C2, AIG1, PLXDC2, NR6A1, OPHN1, VIPR2, EPS15L1, CAP2, ABLIM1, PFKFB3, NUDT21, LMNA, ADPRHL1, AMOTL1, SACS, TNRC6B, FCHSD2, HYCC1, SLC9A1, ATP1A4, NPAS3, TTLL7, HNRNPM, RTN4RL1, CMYA5, VPS13C, YBX3, OXCT1, RORA, SLC25A33, MYL11, PPM1H, ACOT11, MAPT, FABP3, SCAP, ST3GAL1, TSPAN3, GAB2, AR, HS3ST5, PTP4A3, GTF2IRD1, ZNF189, ECI1, PLEKHB2, ADCY9, ALKBH8, ATOSA, MORF4L2, TRPM3, ABCA5, FCHO2, ACTA1, PDE3A, MLIP, PALMD, RBM24, PPM1K, GRB10, SLC7A8, PHF20, NBN, DNAJB5, TFDP2, ATXN7L1, BNIP3, PPP2R2D, TENM3, SFMBT2, USP31, FEZ2, SH3GLB1, ELL, ROBO1, PLPP1, NRG4, POPDC2, ANO6, AKIRIN2, RASSF3, TFB2M, TMEM131L, RPLP1, FAM151A, VSIG10, ARHGAP42, MCC, PHC2, PHKG1, ZNF84, RIC8B, RPL41, C2orf69, PACS1, MT-ND1, PPP1R10, FILIP1, RUFY3, COL4A4, BTG2, GLCCI1, AK3, GOLGA4, USP53, HSPB1, PID1, SH3D19, FYCO1, OPTN, ABCB4, HSPA1A, CLIP1, CSNK1A1, SH3RF2, MYOM3, CEP112, UGGT2, CADM1, CCDC171, RPS27A, SLC16A7, MTUS1, MAGI2, CHMP1B, RABEP2, GARRE1, FNIP2, RLF, PREX1, DDAH1, NXN, SLC44A5, MAST2, PPM1L, LRRC39, LSS, MYOZ3, DLGAP4, MYO18B, DOCK10, PKDCC, ATAD2, PRKCQ, HPN, PRKD3, CFLAR, ANKRD44, SEPTIN1, BCO2, CSF3, CAPN7, C19orf12, MYLK4, PLEKHF1, SPEG, MYO6, MAP3K5, NHLRC2, ZHX2, PDLIM1, HDAC9, MDFIC, ACVR1, UBAC1, BLCAP, CRPPA, HSDL2, MAPK1IP1L, MDH1, ZC3H7A, EGR1, SLC49A4, KDM4B, EMC10, ESYT2, ASB10, CRYAB, SOX6, TAOK3, TCF7L1, ALPK2, IGFBP5, PMP22, DDX17, DNM1L, KLF13, COPS5, PXDNL, ZBTB16, NFIL3, CERS6, MYL1, ATCAY, RASGRP3, RICTOR, IGFN1, FRMPD4, UNC5D, ARPP21, SLC15A4, HOGA1, SAMD4B, PPP2R1B, SOBP, RAD50, ABCC4, ARIH1, IDI2, CCDC39, ABLIM2, FAM168B, RBBP7, ICE2, LRRC38, MANBA, LYPLAL1, SIK2, TLE1, ARHGEF3, NEB, SLN, USP9Y, FOXP1, UBE2QL1, ZNF407, TTN, PAK1, UNC13B, GABARAPL1, SDC4, SLC4A7, AUTS2, QTMAN, ANK3, ADAMTS9, KLF15, SRSF10, BKGD, TMC1, OSBPL10, HDAC5, PLAC8L1, YAP1, NR4A3, FGFR1, OXNAD1, NCEH1, BICC1, TMEM182, SYNJ2, CALD1, PYGM, ATP8B1, NDUFA10, MACO1, STON2, HK2, PIK3R1, CNST, CLIC5, PRKCH, PPP1R1C, SUCLA2, DST, ZNF680, NEDD4L, ADARB1, SH3BP5, RNLS, PPARA, ANP32A, CCDC91, UBE2B, SMIM8, MYOM1, MYL3, HERC4, SLC25A12, PDE4D, INSR, DDX5, SMPDL3A, IER5, SLC66A2, VDAC1, UBTD1, XYLT2, GYPC, DHRS7, MN1, MAN2A1, TECR, TAF5L, TLE4, SLC7A6OS, EIF2AK3, TMEM245, PRKG1, HES1, MED12L, SRSF6, KIAA1671, AZIN1, HPGDS, AHCYL1, FGF13, PLCL2, HOPX, POR, PKIA, RHOQ, JARID2, CHAD, AQP7, DTWD2, AVIL, ANKRD2, SH3BGR, IQGAP1, TTC14, PFKM, FBXL17, TTC38, TGFBR3, TOGARAM2, MYH6, SCN1B, CENPP, PRSS23, TMCC3, ANGPT1, XPO4, GOLPH3, JUNB, EYA4, CKM, KIF1B, CALM2, LMOD2, DIAPH2, MAP2K6, JUN, SYNPO2, RRAD, ESRRB, FYB2, DECR1, AGTPBP1, TPM1, DOCK4, STAT3, AMD1, CCDC192, HTT, EIF4E2, C2CD5, OSBPL5, SPRTN, FSD2, MYLK2, ORC2, MLYCD, MRPL23, MAT2A, DGCR2, SMAD3, MUC20, ACTG1, SMAD5, COBL, NPHP1, TPT1, ETF1, ANKRD39, IFNAR2, CREB5, CAMK2G, KIAA0232, NRP1, CKMT2, MYOT, DDR2, MRNIP, SPPL2A, SLC25A36, GAPDH, BNC2, ADAM22, ARHGAP24, MFN2, LMOD1, MT2A, GOT1, FOXO1, UQCC1, NXPE3, ESR1, KMT2C, CASQ2, SKIL, ASB18, HCN1, ARHGAP6, GLUL, PGCKA1, DHRSX, WNT9A, ATL2, PFN2, DNAJA1, STOX2, SQSTM1, COX5A, CCDC3, ZNF544, TEAD4, NDUFS1, OSBPL3, PRKAG2, OSBPL8, TNFRSF19, CAMKMT, CYTH1, ZFC3H1, LAMA2, GSE1, PDLIM5, FANCC, NFIA, HSPB7, RPL31, B3GALNT2, IL31RA, CHST3, CPQ, BTD, SLC35F1, UACA, SLC4A4, DNAJB1, OSBPL9, IKZF2, TSC22D1, PLEKHA2, RNF157, SMTNL2, TGFB2, MCL1, LRMDA, DNAJA4, JMJD6, CRK, MAPRE2, MAPK1, IKBKB, MRPL27, RIC1, LTBP1, PPP1R3C, TXLNB, QSOX1, SLC25A25, SLC22A3, HIBADH, SGMS1, ENO3, KALRN, CROT, PER1, SASH1, SCN1A, MTAP, MRPL15, VCL, MT-CO3, TSC22D3, GPCPD1, CACNB2, HK1, ODAD4, LRP1B, C12orf75, SVIP, DYNC1I1, FN3K, MALRD1, NOS1, RBMS1, PGP, NCAM1, PDE11A, BTBD9, ITIH4, PDGFC, TANGO2, KCNQ5, LIX1L, GRAMD2B, RUSC2, PDHA1, SPRED2, WIPF3, USP13, CHCHD3, ATP9B, SPAG16, UCP3, DAB1, GAB1, FOCAD, RPL26, EEF2K, RNF122, LRRC7, ACSS3, CSRP3, NKAIN2, RIF1, TMEM164, AFF4, FOXN3, SSU72, MKNK2, DGKD, TFRC, RPL37A, CATSPERE, MTX2, WIPI1, ENAH, ITFG1, HAPLN3, CNKSR2, GCNT1, AUH, OTUD1, TCF4, SLC19A2, DEPTOR, HECTD2, PPDPFL, GMPR, NCOA2, GTPBP10, NCOA3, EGFLAM, UBC, GBE1, KLRD1, EXOC6, THRA, ETFDH, SLC25A21, SMYD2, PCSK5, YWHAZ, DNAH3, LRP4, NR4A1, PRICKLE1, LARGE1, GREB1, B4GALNT3, CCR3, PARD3B, EGF, COQ10A, BCL2L13, SEMA3C, GPATCH8, S100A1, ITGB1, G3BP2, SGCG, PCMTD1, ST6GAL1, TOR1AIP1, ALPK3, TPD52L1, ZNF462, SH3RF3, PRKAA2, PARVB, SGCD, ACTN3, SCN4A, SELENOO, IGF1, L3MBTL4, COLQ, TNNT1, CRADD, B3GNT5, ATP2C1, TARBP1, KLF10, FHOD3, MSR1, PTTG1IP, ZNF423, PLIN4, RNF34, ZNF536, FRAS1, AGL, DENND2B, ZEB2, CCDC63, ANKRD1, LIFR, ATP8A1, KLHL41, SAT1, ETS2, DISC1, PPM1A, RBM20, GNAQ, HFM1, MYBPC1, NUDT3, TNS3, MITF, PKD1L1, GAS2, SRL, EEF1AKMT2, RTN3, DIO2, STK40, SPAG9, SLC43A2, ANO5, MYL2, ATP2A2, COL4A3, MYL12A, FOXO3, AHCYL2, MLF1, SLC24A3, CNBP, SYPL2, TPRG1, MRLN, PPARD, CHP1, TMEM178B, CAMTA1, VEGFB, PLPP3, STX12, ATP1B4, GPATCH2L, SLC22A23, RAB11A, ABCA10, ATP2A1, RNF213, BCL6, TRIM54, ARHGAP44, COX6A2, PTPN14, EYA1, GPA33, PPP1R9A, VEGFA, TNNI2, EGLN1, EEFSEC, SESN3, SYTL3, HECTD1, ACSS2, STRIT1, SLC38A4, SERPINB6, ZCCHC2, GNPTAB, TNNC1, PHKA1, RALY, ANKRD17, CD36, HERC1, CHCHD10, ACADVL, MICU1, CPEB3, PLIN5, PDE7B, USP25, NIPSNAP2, KLF12, INSL6, MAP2K3, SPOCK1, MUSK, LIN52, GHR, TMEM135, KLF9, PCDH9, COG6, IP6K3, PERM1, SLC38A3, PYGO1, SPG21, ZDHHC14, ABRA, CCN1, PPP1R27, RBFOX1, CCDC141, ACYP2, HSP90AA1, IL17D, FILIP1L, FAM53C, TRA2A, LRRC8D, UFL1, FIRRM, MYO10, CDC42EP3, MAP1LC3B, FMNL2, SOS2, SMAD4, SLC22A4, HSPB8, MET, HOOK2, ACO2, LGR5, NRG2, ZNF385B, SSBP3, CADM2, PRUNE2, ACACA, FGD4, DOK5, TPK1, CLIP4, BBOX1, CDKN1A, FBXO34, C1orf198, WDPCP, SLC2A4, GTF2IRD2, ZFP36, HOMER1, CHRNB1, HLTF, NFAT5, COXFA4, SEMA3G, AMPD1, INPP4B, NUDT4

Column: res-133-791-s002.xlsx-Type_I_Myonuclei_Markers-non-PAD
Genes (1364): RNF19A, PPP1R2, NQO2, TRIO, XPO4, RBFOX2, SACS, ABHD2, PCDH9, CEP128, LIN52, FAM110B, NCOA1, LYPLA1, UBE2D1, KMT2E, CEP112, CPEB3, MYRIP, OXCT1, TFRC, VEZT, HBP1, OBSCN, AZIN1, TFB2M, SLC38A2, EDA, CMSS1, TMEM131, KIF1B, DAG1, LMOD1, KCNQ4, STEAP1B, XIRP2, DDX60L, ARIH1, BLTP3A, OSBPL3, SETD5, DIP2A, SLC4A7, MYLK2, NT5DC1, PPP1R3B, ZMYM2, SH3D19, MYL11, PPP1R3C, PPP2R3A, RAD23B, DOK5, NCEH1, SYNCRIP, TMEM38B, ELL2, ME2, MAP3K13, NEDD4L, SLC22A5, MS4A8, ZNF704, MED12L, ZNF407, LIMA1, PLIN5, NEB, MT-ND3, NRG4, MAN1A2, GPD1L, HADHB, NT5C2, ZNF462, COL4A5, BDH1, ZEB2, COL4A4, EOGT, CPQ, PHF21A, ACOT11, BRINP1, IGFN1, HSPB8, SLC38A1, DEPTOR, PRRX1, LPCAT3, ESRRG, GABPB2, SQSTM1, CKM, NPHP1, ZNF608, SPOP, CUTC, PLCL1, NPNT, RHOBTB1, ASB18, FBXO11, SNTB1, ATF1, TTLL11, SLC44A1, SP100, OARD1, SH3RF2, ATP2B2, ZNF493, SVIP, TSPAN7, OPHN1, EVI2B, CAPN8, ASAH1, NIBAN1, ATP6V0A1, KLHL24, MYH2, P2RY14, RSU1, MGST3, GPCPD1, TGFB2, OPTN, ACSS3, RCOR1, TTLL7, TXNIP, UBE3C, ESRRB, KLF9, MYL2, ABCC1, ANGPT1, NRF1, GREB1L, PDK4, TM4SF19, CERT1, ATP8A1, FCHSD2, RASA4B, SFXN5, TM9SF3, ARHGEF12, PKD1L1, PRKAG2, KCP, GARRE1, NAALADL2, PGCKA1, TTC28, TRIM72, TLE4, COX15, CACNG6, RB1CC1, ZCCHC2, CAND2, ABLIM2, DDAH1, BIN1, PALMD, RBMS3, INTS6, TMEM135, TJP2, SFMBT2, WBP1L, AKAP1, HECTD1, CTTN, TYW1, SMG1, RIMKLB, GBE1, RNF169, EGF, CCDC141, TMEM67, FERMT2, HDAC4, ANK2, PRKAA2, ADIPOR2, MT-ND1, UBE3A, MT-CO3, LGR5, SYTL3, ATP6V1F, JUP, DLGAP4, PTPN4, NKAIN3, MUSK, TANGO2, POLR2A, ZNF556, CCDC171, SESN1, MYH6, MRE11, GGT7, GAB1, EYA1, SMAD3, PITPNM2, EIF3A, PPDPFL, MAST4, MAP4, FAM13A, ZNF106, DYNC2I1, CRYM, ZDHHC14, SLC7A6, SH3RF3, MT-ND4, PLAAT1, PXDNL, EXOSC7, PIK3CB, PFN2, ROCK2, ELF1, RALY, INPP4B, FBXW7, HDDC2, NEDD4, PIK3R3, MMP2, RC3H1, HADH, SLC39A10, GOLGA4, CYP2J2, CALM1, CAMKMT, RIF1, CHST9, RANBP2, TBX15, FOXP1, ZBTB16, SLIT3, MB, SMURF1, DSE, JAK1, TRIM55, MROH7, RBM20, ARFGEF2, TSPAN3, PFKFB2, PPP1R27, DTWD2, ST3GAL6, WWC2, AKAP13, NIN, JPH1, HS3ST5, AP1S2, RAB10, SAMD4A, ACSS1, ZNF680, TCF4, FSD2, ATXN1, PATJ, ATP2B1, MAPT, PRUNE2, SPPL2A, ASB14, FGD4, ESYT2, ELAPOR2, USP47, ENAH, PARD3, ROBO1, SNRK, SPOCK1, MYLK3, USO1, CD99, RFTN1, BCAT2, FANCC, ACAT1, RTN3, PCMTD1, AMPD3, FSD1L, PIK3IP1, PER1, KLHL31, ATP2A1, MYOZ1, LARGE1, HNRNPU, ABHD3, EEF2K, TSNAX, NUP98, ATP9A, GBX1, POLB, ZHX2, C12orf75, MIA2, DIAPH1, NCK1, CRTC3, PIK3R1, ZMYND8, ARPP21, ACTN3, PEBP4, TEF, YPEL2, DAB2IP, SCN9A, ATP8B1, PPP3CB, PDZRN3, C2CD5, PICALM, NCKAP5, PTPRG, MAP4K4, GARNL3, TRIM7, ICA1L, HSPB7, BEST3, FABP3, YBX3, BCKDHB, FOXO3, LAMA2, GHR, TMEM178B, RAMP1, SUCLA2, SMPX, CDK14, FHL2, MTAP, PANK1, LTBP1, MYPN, PLN, UST, PDE7A, MEF2C, NR3C2, MGA, CPT1B, CADM2, UBE2G1, PPARA, NDUFS1, SLC25A21, FBXL17, BTBD7, BCL2, PLS3, CECR2, KDM6A, ABRA, LYPLAL1, TOP1, CA3, CUL3, ACTN2, JARID2, DIPK1A, FOXN3, RCAN2, ZNF451, DPF3, GADL1, MSRB3, CORO6, GAB2, LMBR1, MAOB, CCDC144A, LGI1, SCGB2B2, GRB10, ERGIC1, UACA, DTNB, CERS4, CDIN1, SUMF1, CFAP61, SYT2, DUSP16, CD36, EIF4G3, SH3PXD2A, TBC1D12, KAT6A, QTMAN, TNNI2, RNF34, PPM1H, TNPO1, MED13, RNF122, PDE5A, LMOD2, MYH7, EXOC4, AASS, SPEN, NDRG2, CSPP1, MYOM3, FAM168A, SLC3A1, AAK1, SLCO5A1, HK2, LDLRAD4, AP4S1, AGBL1, RUNX1T1, SF3A3, ROCK1, CDK8, PLCL2, WBP4, MPDZ, MNAT1, IGF1R, CLSTN2, MSRA, OXNAD1, MT-CO1, ACSL1, MT-ND2, VIPR2, TAF4B, TTC39B, EYA4, THRB, SGCG, KCMF1, CACNA2D1, HOMER1, RIC1, RBM4, KREMEN1, FNIP2, RALGAPA2, SPATS2L, PCNT, IL31RA, ITIH4, HOOK2, PPM1A, RNF115, MEI4, SCN1A, FNDC3B, TBC1D22A, HIVEP2, SLC22A31, SLC16A10, ARHGAP6, SUPT3H, ENOSF1, MAP2K5, ABCA10, JAZF1, GLG1, LRRC8D, MACROD2, UGP2, PLAAT3, GNAS, MYL1, LPL, TRA2B, RFX3, WDFY3, ATOSA, TENM3, ENTREP1, SIK2, MICU1, HADHA, PPM1K, SH3BP5, DOCK4, ANOS1, GAS2, LARP1B, HYAL4, RCOR3, MAOA, UNC13C, PCYT1A, NCOR2, DMGDH, TENT5A, DENND2C, YWHAQ, IQGAP1, SLC25A12, FAM120B, AURKA, NR2C1, CAMSAP2, SLC12A2, MACO1, RIPOR2, SYNE1, RICTOR, PARM1, NR6A1, USP28, ZFPM2, MACF1, RNLS, PALLD, FRY, SPIDR, GNPTAB, PRH1, EPS15, ABCA1, FBXO32, PRKAR1B, RPL31, USP24, OSBPL6, SLC29A2, CYSTM1, KANSL1, CD38, EPHB1, HSPBAP1, KCNK2, P4HA1, SLC40A1, OSBPL9, AMD1, PRICKLE1, EPB41L4B, PYGM, NYAP2, MIPOL1, WNT9A, SYNE2, HNRNPC, GLUL, TPT1, KANTR, COL4A3, L3MBTL4, ARSB, PSTPIP2, RASAL2, KAT6B, RECK, POLR2J3, IKBKB, RYR1, NEMF, NCALD, CCDC60, DGKB, NRDC, TFPI, MYLK4, NR4A1, DNAJA4, FAM151A, DTNA, CASTOR2, ACSL3, NOS1, UBQLN1, SLC8A3, NPLOC4, RPS6KA2, ADAMTS9, GRIA4, AQP7, ALPK3, TACR1, TNNC2, ARHGAP26, N4BP2L2, PRSS23, DOCK10, NKAIN2, MAP3K20, ANGPTL4, MBP, CRY1, PHF14, HECW1, ESR2, NDUFA10, NREP, GSE1, SLC16A7, SSH2, RTN4RL1, IL6R, MTFR1, DCAF6, MGLL, APBB2, AUH, AHI1, KDM5D, ANK3, PLEKHA7, SLMAP, PRKCA, SEC61A1, SPAG16, CYP4X1, SRL, E2F3, UBE2R2, MAPRE2, CMC2, UBE2K, SNTA1, EYS, DNAJA1, DND1, CIMIP2B, FBP2, TRPM3, OSBPL1A, PPM1D, LRMDA, UNC13B, TGFBR3, KCNN2, FAR2, UBAP2, COX6A2, KPNA4, HLCS, UCP3, CAMK2D, MCU, SEMA6D, SPON1, PER3, ATP1A2, PPP1R12B, PCM1, MYOM1, LRRC38, ARL17B, ZCCHC8, KCNB1, GK, AHCYL2, B3GNT5, RNF144B, CALD1, TMEM245, TAPT1, MTDH, NNT, ATXN7L1, BNC2, GTF2IRD1, VPS13C, PRKCQ, ANKRD28, HMGCS2, ABLIM1, ZNF544, QKI, SYNJ2, IGFBP5, B4GALNT3, BTG2, SEMA3C, ABCC5, PDLIM3, PPP1R9A, GULP1, UBE2QL1, SLC38A4, WWP1, ASB15, SEC16B, MAFB, CAP2, MYH11, HOGA1, MAN2A1, SORCS1, CLNS1A, USP25, NMRK2, PDLIM5, UNC5D, PDE4B, PRELID2, HERC1, ARHGAP28, FHIP1A, FUBP1, AOPEP, RETREG1, MCF2L2, SRSF10, PLCD4, SLC35F1, PTPN14, PREX1, MANBA, RERG, ACSF2, IL1RAPL1, KPNA3, RUNX1, GLIS3, MEGF10, ABCB4, RBFOX1, NRG2, G3BP2, LBP, TNIK, CRYBG3, EIF2AK3, DNAH3, ATP2B4, SPATS2, PDE3A, SMAD9, LRRC37A3, KCTD8, AHCYL1, GSDME, HSF2, LIMCH1, MYH7B, KAZN, MAP2K6, LDB3, SESN3, METTL25, PPP6C, CACNA2D3, HIBCH, FLRT2, SCARB2, MLF1, DDX51, TSC22D1, UTY, CNKSR2, LRRFIP1, PFKM, NSF, NRP1, FXR1, ADCY2, HS6ST3, SLC1A3, CSRP3, SLN, OTUD7B, FAM13C, PTPRQ, AGL, HECTD2, SLC22A3, PRR16, THSD4, RBMS1, KIAA1217, CCPG1, AUTS2, FBXO3, HSPB1, NDFIP2, KDM7A, CPVL, FHL3, MAMDC2, MYO5A, GTF2IRD2, POLA1, SORBS1, PCSK6, TET1, PTPRD, DRC8, DOP1B, UTRN, ATP1B4, NEK10, PRKD1, LMTK2, ATXN2, PTGES3, LRRC71, NXN, PDE4D, RPL13, PPP3CA, MITF, RASSF8, PHKA1, HIPK3, CCDC192, MT-ATP6, AMY2B, DCAF8, SPAG9, CATSPERE, ZFX, RAPH1, COL21A1, ADARB1, IKZF2, TMEM65, SORT1, PPP4R2, SLC24A3, TAS1R1, ABRAXAS1, TXLNB, HSPA9, PDE11A, PDGFC, ROR1, SNX6, RPS6KA5, FBXO40, NDUFC1, TP63, MYOT, LRRC73, MT-ND5, PTPRK, UBR4, PHKG1, ATP2A2, KY, CTNNA1, KIZ, MLYCD, TNNT2, GCNT1, GRAMD2B, NFIC, COL24A1, MT-CO2, SNAI3, MYL12A, ANKRD23, LNPK, ST3GAL1, SPDYE2, RCL1, ANXA2, YAP1, MAP4K3, SMTNL2, BRAF, SKIL, RNF146, PHYHIPL, PLPP3, MYOZ2, FCHO2, ATP1B3, METAP2, TBC1D8, HCN1, RORA, YWHAZ, CNST, ALPK2, PSME4, SOS2, KCNQ5, CUX1, BBOX1, PEAK1, CGGBP1, JAK2, CHRNG, SLC22A23, LAMC1, FNIP1, SRPK2, SETBP1, HSPA2, TLE1, ZBTB20, SPTBN1, OSBPL10, ACYP2, NBEA, ITGAV, TSC22D2, SYNPO2L, TMEM266, PHTF2, CHRNB1, NCAM1, PPP1R1C, TNNC1, ATP1B1, ATAD2, CDH13, LRRC7, UGGT2, RELL1, CACNB2, PPP2CB, CCAR1, YIPF4, ACTA1, NEK7, USP9Y, OSBP, NFIB, TNS1, PAM, MBNL1, RASA4, USP6, TLN2, SYNPO2, UBE2H, NEO1, CAMTA1, ATP5IF1, KLF12, MYBPC1, IRF2, TPM1, KPNA1, HDAC9, TESK2, GALNT2, PTP4A1, KCND3, PAK1, ZNF385B, FOXP2, ACSS2, PADI2, CFL2, NT5C3A, NDUFAF6, DIO2, TNNI3K, GALNT17, FGGY, VAPA, ENDOD1, SLTM, TMEM38A, NRIP1, AKT3, CRYAB, GPBP1L1, MYH10, GNAQ, SEMA6C, SIRAL2, ABCA6, MCC, NFATC2, GOLGA8B, ANKRD2, CPSF4, RABGAP1, TNNI1, ERBIN, STK33, PALM2AKAP2, KCNS3, PGM5, AGO4, CHP1, HHATL, SPG11, CLCF1, DAPK2, ANKRD12, ZNF423, EPB41L5, ZER1, CEP170, ZFHX3, TMEM233, TMLHE, MYO9A, ARHGAP10, SNED1, FTCDNL1, RGS3, FBXL20, PFKFB3, USP53, STAG3, CMBL, ASB2, PHF3, ARID4A, UBE2D2, PRKAG3, TNRC6B, PDE7B, LRRN1, HSDL2, PTPRM, TRDN, CCNI, ABCC4, ARHGAP42, OLA1, ACADVL, BTBD9, TNKS2, EGLN1, TMED4, PPM1B, FEZ2, FRAS1, CAPN3, EXOC6, MYL6B, ART3, ABCA9, WIPF3, DLG2, CYRIB, XKR6, ASB5, CDR2, ZSWIM6, CADM1, COL28A1, CASQ2, LRRC23, PLCB1, USP13, FBXL4, ARHGAP17, DPYD, MAU2, GRB14, TRIM13, PFKFB1, SLC44A5, TMTC1, CSDE1, VPS54, HOMER2, FKBP5, KIAA1671, ANKRD17, ACADM, SLC4A4, AFF1, RASSF3, TOGARAM2, ATP11B, RNF13, NPSR1, LRRC8B, ANO5, ARHGEF6, ST6GAL1, VWC2L, PPP1R14C, RGMA, PHC2, TJP1, ENPEP, RPLP1, AIG1, RALYL, GATAD2B, RRAS2, KLHL41, PLPP1, VPS8, ANKS1B, NPAS3, RCSD1, OSBPL11, DNAAF9, PKD2, CCDC39, SAR1B, KALRN, SOCS7, IL12RB2, CPED1, MAML3, ERBB4, PPP2CA, AKAP9, DOCK9, DHRSX, LAPTM4B, HIVEP3, SANBR, GPATCH8, ITPR2, ZMYM5, TPRG1, AFDN, GPI, MT-CYB, FMNL2, BCL6, VCL, ASPA, PRKCH, SLC27A1, KIF21A, CLCN5, ACVR1, TMEM108, CEMIP, MORF4L2, GAPDH, DOCK3, IL15, HERC2, PACS1, IL3RA, RTN4, FHOD3, HFM1, CDH20, PPP2R5A, FYCO1, TRPV3, HPN, RAF1, DDX5, FHIT, TECRL, PREP, GCNT2, VGLL2, PID1, ZNF438, NCOA3, ZBED5, FGF13, SLC36A2, CREB5, EMC10, USP54, COLQ, WWOX, GFM1, ZDHHC17, SEC24A, DAAM2, TMT1A, ARHGAP44, TPM3, NFAT5, ARHGAP24, INSL6, TMEM131L, DYNC1I1, COL23A1, ECPAS, BZW2, ARHGAP18, CEP85L, SLC6A6, RPS6KA3, SLC35F5, NFE2L3, DLG5, AMOTL1, EFCAB13, OSBPL8, ME1, IDI2, ADCY9, TBC1D1, MYF6, IFRD1, TBC1D23, LARP4, ANKUB1, CTDSPL, PROX1, TCAP, CLTC, SLC7A2, DGKD, CASQ1, INPP5B, USP15, TEAD4, SDC2, OGDH, LIX1L, KPNA6, G0S2, NTN4, DISC1, FAXDC2, BICD1, DMPK, EXOG, MAGI2, CERS6, TOB2, CROT, RGN, GSK3B, LMCD1, SDK1, TBC1D4, CRIM1, UBE2Q2, BACH2, PRKCE, LPCAT2, NAA50, MTSS1, ENO3, ADAMTS19, PRSS48, PDLIM1, ITIH6, SLC38A11, HIPK2, RNF150, NEXN, TERF2IP, PRDX6, C11orf58, PNPLA7, PDE1A, SPIRE1, RPL41, DNAJB4, TRPM7, METTL21C, ESR1, BCO2, PPM1L, FSIP1, KBTBD12, PTPN11, TPD52L1, FOXO1, PGM1, NRAP, KMT2C, NINJ2, SLC25A33, ZBTB46, LRRC72, SLC20A2, AHNAK, SOX6, PTP4A3, FILIP1L, MYOM2, ITFG1, GBF1, MMP21, STIM1, LRRC2, EEFSEC, LDAF1, RYR3, SLIT2, DDR2, TTC7B, PRG3, MBNL2, MSS51, TMEM164, RIN2, DST, BICC1, PSMD1, ZNRF1, HSPA4, CLCN1, AKIRIN1, LMNA, HDAC5, RAB21, SLC49A4, LRRFIP2, SEPTIN9, GPD2, SASH1, DIAPH2, TSPAN8, RABEP1, LAD1, MYO19, CSNK1A1, F5, DISP1, MYO6, MLIP, ETFDH, MPPED2, CAB39, ARID1A, CCR3, COBL, SLC1A4, GALNT15, RRAD, TCF7L1, PPP3CC, PCSK5, NUDT4, CNBP, YAF2, STK40, TIAM2, RFX7, CYTH3, ZDHHC2, LPP, MSR1, ATCAY, BDNF, LRP1B, TEAD1, ZNF248, ZNF521
